Paper: PMC13578974
Source: Rummagene, which extracts columns of genes from supplementary tables. Genes are given as human symbols even where the study used another organism, and not in the table's order.

Column: BLOODA_ADV-2025-017940-mmc2.xlsx-Supplemental_Table_2-Supplemental_Table_2_Distribution_of_CH_genes_across_the_study_cohorts
Genes (10): TET2, PPM1D, SRSF2, CHEK2, SF3B1, DNMT3A, ASXL1, U2AF1, JAK2, TP53
